Paper: PMC10845611
Gene lists read by software from the paper's tables and supplementary files (Rummagene). Names were converted to human gene symbols, whatever the organism studied; row order is not kept.

Column: research.0303.nxml-Table_1-Gene
Genes (14): INSR, KDSR, ADAMTS19, CORIN, ITGA9, OXCT1, ADGRD1, XIRP2, C3orf52, MYH6, OTOGL, DGKH, MATN2, AVL9
